Paper: PMC5792454
Gene lists read by software from the paper's tables and supplementary files (Rummagene). Names were converted to human gene symbols, whatever the organism studied; row order is not kept.

Column: mmc2.xlsx-Table_S5-Table_S5_Genes_up_or_down_regulated_in_murine_Hoxa9_IRX3_leukemias_versus_Hoxa9_MTV_leukemias_Gene_Ontology_annotations
Caption: set of biological process terms such as “immune response,” “leucocyte activation,” and “defense response” (**Table S5**)  Table S5. Genes Up- or Downregulated in Murine Hoxa9/IRX3 Leukemias versus Hoxa9/MTV Leukemias and Gene Ontology Annotations, Related to Figure 5Differentially expressed (p < 0.05, unpaired t test, two-fold) protein coding genes passing threshold criteria (expression > 0.5 RPKM in at least one sample). Murine genes were converted to human homologs to facilitate cross species comparison
Genes (197): MOCOS, PNP, CLU, NDUFS5, ATP8A1, SLC4A5, PHOSPHO1, CCDC126, ABCA13, OSGIN1, GSPT2, XKR5, SRGN, TNFSF14, TSLP, TBC1D8B, RMI2, GFI1, ASNS, NCAM1, RABL2A, SLC22A15, NAPRT, THAP2, DAB2IP, BCL11A, ARAP3, KBTBD8, C3, C1QTNF12, TMC7, LHFPL6, MGAM, DNAJB4, NUCB2, NEDD4, TNFSF13, PCNX4, RHOQ, CA13, ETS1, LIMA1, RHOJ, KLHL12, SH3D19, ALDH18A1, PON3, MZF1, ABCD3, CYP39A1, IRGM, RHOV, SMIM19, RASGEF1A, FAR2, PXYLP1, DGAT2, PLEKHA8, RASSF8, PTPDC1, ZNF546, C11orf52, RPE, PMP22, NETO2, GNG11, SHISA2, ZNF226, IL1RAP, HDHD3, SLCO4A1, SCARF1, CDK8, PHKB, CASK, TMEM98, PDE2A, OPTN, HNMT, CD177, GLCE, GSTM1, SLC40A1, EFNB1, PTRH1, SDC2, CBR1, ERICH5, MOGAT2, ZBTB8A, C1GALT1, SLC39A8, CHPT1, TMEM273, ATG12, DAB2, SGMS2, PWWP2B, SRXN1, TBKBP1, HSPH1, PBDC1, INTS12, COL6A6, XK, RPP38, MFAP3L, PARP12, CLEC11A, FNBP1L, DACH1, STAMBPL1, MTFP1, MCEMP1, PRNP, CLEC3A, PRX, PTPN12, ZBTB40, CLSTN3, RNF128, NXPE2, TIPE1, RNF125, MGST1, SDR42E1, FAM20C, F2RL3, PKD2, IFI27, MS4A2, MSANTD3, DIO2, TMEM79, UBE2L6, SLFN13, SLC44A4, USP2, SENP8, TMEM52B, RIGI, CMSS1, RAB20, EPHA7, IL18BP, IFT80, F5, FAS, GSTK1, SMAD1, SACS, LIM2, SLC7A4, CLEC2D, MBNL2, MGAT4A, CCNO, AFAP1, CDR2, MAGED2, NARS1, S100A11, OTUD7B, CASD1, CPOX, ZNF691, PAX8, ELANE, VCAM1, NOCT, FBXO27, ARHGEF38, OLR1, SLC16A1, FKBP11, HEPH, FBXO30, TMA16, XBP1, MREG, UQCR11, PURA, TF, C8orf58, KLF9, TCEAL8, PIP5K1B, ZNF471, APLP2, POGLUT3, PDE8A, IL21R, PCBD1, RITA1, TMEM158, SELENOP, IL36R

Column: mmc2.xlsx-Table_S5-Unnamed_1
Genes (401): CISD1, OAZ1, CFP, ACAD8, IL17RA, TSLIG3C, HRH2, ZNF692, ICAM1, USP11, KLRK1, CD34, FBXO21, FGD2, GPC1, B3GNT7, DRC7, LILRB3, ATP8B2, TNFRSF14, IFFO1, KLHL41, IL12RB1, KLF2, H3C1, FAM234A, ITGA6, CALHM6, ANXA1, NSMAF, LEMD2, AIM2, INPP4A, MET, SCCPDH, FBL, EEIG1, MTFR2, GEM, NIPSNAP1, PDHX, SIGLEC10, TNS4, SNX10, RAB3IP, TXNDC5, PTPRS, TMEM229B, CD53, PKIB, CNN3, MKS1, SLC28A2, TPD52, RAB36, CDS1, CPA3, LPAR6, ADGRG1, GPR150, PHF7, GATA2, MAP4K4, PDE1B, IRF5, MST1R, TLR9, SH2D5, CDHR4, SSH3, PPOX, S100A10, LMBR1L, INTS6L, STK10, SLC2A6, MADD, MLKL, NOXO1, EIF5A2, AGER, CIRSR, MLH1, INAFM1, APH1B, APOC2, S1PR4, PTMA, PDGFRB, TMEM150B, ECE1, SATB1, GNG2, CD93, GMFG, ANGPTL2, ZDHHC13, ZFYVE19, JUND, PISD, FN1, OR5M11, RHBDD3, TLR6, AFAP1L1, IER2, EXTL3, TMEM71, NPEPL1, CIRBP, HLA-DMA, H1-4, ARL10, CD79B, HLA-DMB, CERCAM, NECTIN4, HMGN1, BLOC1S2, RASA4, TRAF3IP3, MIER2, DEPTOR, HLA-DOB, MAP3K6, TLE6, CTSS, FLT3, ITGB7, PLEKHN1, NXPE4, LRRC56, H1-1, SMS, ZFP36, UBP1, ZNF579, CLEC10A, SUSD3, FKBP7, DENND3, MYORG, ACOT11, EIF3M, ACSS1, ITPR3, SLC27A1, SGSH, PYCR1, UNC93B1, NR0B2, CRISPLD2, DENND6B, AAGAB, ICAM4, DHRS11, FOXRED2, B3GNT5, SH2D1B, PDZD4, RNF43, MYADML2, TEF, NLRP1, LGALS1, RFTN1, NAB2, THBD, IL10RA, PIK3IP1, SLC31A2, ATP6V0A1, CYP4F3, TRIM14, GRIA3, PKMYT1, ALDH16A1, TEP1, SMYD2, TCEA2, RPS13, CD244, SH2B3, NIBAN2, CBX7, MEIS1, H1-2, H2BC5, ZNF385A, MILR1, FOS, DHRS1, TBC1D10C, SLC25A38, DPP4, CUL7, PCP4L1, CCDC116, SIK1, HDAC10, KCNE3, DENND1C, RASAL3, ACCS, BTG3, CTSH, PBX4, LSP1, BCKDHA, ICOSLG, MS4A6A, CCND1, NAIP, FLNB, P2RX7, MAP4K2, MEF2D, BBC3, IFI16, SULT1A1, ARL5C, AHNAK, GRAMD4, TICAM2, ATP13A2, NRM, DHX40, NLRP3, PLXNB2, PGAM1, UBR3, KLHL6, TMCC2, AK3, PRKAB2, LIPT2, PREX1, MAG, UBE2I, PAOX, SEMA4D, KCTD14, STX3, ADCY7, DTX3, LENG8, ZMYM6, SIGIRR, APOBEC3B, TNS1, CCR2, MMP28, NUDT8, FNBP4, MC5R, FAHD2A, SLC12A9, JUN, ITPRIPL1, C1orf54, RARA, RASSF5, SUSD5, ELAC1, CD68, CSAD, SMIM5, NPFF, PPCDC, RGS10, H2AC25, BRD9, SPRED3, FCGRT, LYSET, HPGD, SLC14A1, PLEKHO1, H2BC3, RNASE6, KCNN4, ANAPC16, SH2D3C, CYP4F2, LY6E, SMAP2, LBH, ZNF512B, SMOX, ANKRD13B, CD44, PCSK4, RTF1, DNAJC10, PARP3, GALNT6, HP1BP3, ARGLU1, PIK3R6, RRAD, MFSD6L, TRIP6, ITGA1, PAN2, MAN2B1, GPR183, LAT2, FCER1G, LPXN, NDST1, CKB, RTL6, TLR2, C1orf162, LIMD2, L1CAM, ARHGAP17, DUSP3, ALKBH3, KLF4, IFI30, VPS16, CARMIL2, IGF2BP3, ROGDI, UCKL1, LGALS3, S100A4, CSNK1E, KIF17, DNAJC28, JUP, HAUS5, LPIN1, H4C2, BCL2, GCNT1, FMNL1, RBIS, H1-5, TESPA1, TNNI2, MATK, NEURL2, MACIR, TMEM82, C11orf97, MIIP, CORO1C, LY86, SLC12A4, ABCA9, SERINC3, PDCD10, MEF2C, NLGN2, MYO1G, TMEM191C, PITPNM1, FBXW4, UNC119B, DPEP2, HAAO, KCNA3, FAM76B, ACOX3, KHK, GNG10, PAG1, KIAA0930, ZBED3, IGFLR1, OSM, EVPL, METAP1D, TMPRSS3, HSH2D, PLGRKT, BMX, GPR171, TBX6, MTCH2, NDUFS3, BTLA, P2RX1, SAP25, ENDOD1, MYL6B, TMEM8B, DSTYK, PADI2, PAFAH1B3, IL6R, TRAFD1, TAF1A, MYEF2, SLC12A6, NR4A1, ANXA3, ANKRD13D, TMC4

Column: mmc4.xlsx-Sheet1-Table_S7_Gene_sets_Related_to_Figure_5
Caption: both mature monocytes and mature neutrophils (i.e., myelomonocytic genes) (Figure 5B; Tables S6 and **S7**)  Table S7. Gene Sets, Related to Figure 5Murine genes were converted to human gene symbols to facilitate cross species comparisons. For the “Up in neutrophils and monocytes vs HSC” gene set, normal human BM cells were sorted as described (Huang et al., 2014) and profiled by exon array analysis as described (Somerville et al., 2015). Protein coding genes with expression at least 2-fold higher in normal neutrophils and normal monocytes versus normal HSCs are shown
Genes (425): SULF2, EVI2A, HERPUD1, IQSEC1, GMIP, KLF3, FGR, BTG2, MICAL2, ACTR3, ADGRE5, ACTN1, PTPRC, TST, PAK1, ATP11A, CD55, AOAH, ADRB2, MYADM, SGK1, TAF12, DOCK8, HAL, RAB18, RAB27A, FCGR2A, FAS, NLRP1, STK17B, LY96, SECTM1, KIAA0513, ITM2B, BIN2, ST6GALNAC2, IER3, PADI2, IFIT2, IFNGR2, GLRX, ACSL1, IL13RA1, ZFP36L1, TYMP, PTPN22, DNAJC3, GLT1D1, RIPOR2, GCA, SIGLEC9, SSH2, PDE3B, TRIB1, COTL1, RESF1, ATP6V0E1, RAB8B, MKNK2, SP110, ARHGAP24, JAZF1, CCR1, ARPC2, CORO1A, CSGALNACT2, SOS2, STK4, PTAFR, RBL2, CHST15, FCAR, S100A8, ECE1, RGS18, KCNJ2, CASP1, KLHL2, TLR2, SH3BGRL3, APAF1, TET2, ENTPD1, GPR65, CD93, FBXL5, PTGS2, GNS, WDFY3, CDC42SE1, RAB31, ZNF106, RAB11FIP1, HK3, RBM47, CAPZA2, TMEM154, TLE4, TLR6, NHSL2, PADI4, NCF4, HCST, GPCPD1, RCOR1, USP32, TPD52L2, CLEC7A, S100A11, CYB5R4, RAB24, NLRP12, BACH1, B2M, QKI, PLXNC1, RCBTB2, TRMO, NBR1, STXBP2, MAP3K2, CLEC4A, ASAP1, SELPLG, CXCR2, FCER1G, LYZ, ANPEP, ZSWIM6, MCEMP1, ZFP36, ATG7, TMEM71, RNASE2, FYB1, CYTH1, MS4A6A, DAZAP2, RAB5IF, DOCK11, PIP4P2, FNDC3B, AGTRAP, ARHGAP26, PARP8, CPPED1, ATG3, BRI3, AQP9, GPR155, AGTPBP1, ICAM1, FRAT2, ITGAL, USP3, APOBEC3A, NUMB, ERN1, CXCL16, CYBB, ELANE, CTSS, ZNF438, HMOX1, APBB1IP, SLCO4C1, OAZ1, CMTM2, KCNE3, HTATIP2, MXD1, USP15, PROK2, BPI, CDC42EP3, MAP3K1, LST1, NPL, FGL2, S100A9, TYROBP, RNF19B, NADK, MYO1F, LMBRD1, TBXAS1, IL17RA, COP1, NHS, SERPINA1, MTMR3, CYP27A1, GLIPR2, ZNF641, ARRB2, BCL2A1, PIK3R5, STAT6, IGSF6, SIRPB1, IGF2R, ACTB, ZYX, MPEG1, MORC3, FAM107B, PTPRE, CFLAR, CYTH4, SAT1, IFNGR1, NIBAN1, BID, TLR4, MOB3A, NAMPT, SIRPB2, REEP5, EVI2B, LCP1, UBXN2B, EFHD2, HAPSTR1, TGFBR2, CHUK, RGS2, AGO4, CSF3R, LAPTM5, S100A12, TLR8, STEAP4, CD58, PLCG2, SMAP2, ANKRD44, SLC7A7, JUNB, MTMR10, EVI5, S100A6, CTSA, ITGAM, FPR2, RNASE3, PREX1, APOBR, PTPN12, KCNJ15, MTMR14, SULT1B1, CPD, CFP, CTSG, LITAF, PSAP, TIMP2, GBP2, MBD2, C5AR1, PTBP3, ATP6V1B2, C3AR1, OGFRL1, HLA-F, IFI30, CRISPLD2, PRKCB, CSF2RB, FGD4, DAPP1, RASGRP4, MEFV, ITGAX, NEDD9, TMEM50A, WAS, IVNS1ABP, CBL, CHMP2A, VMP1, TLR1, PICALM, GIMAP4, OSTM1, PLAUR, SLC15A3, ADAM19, DPEP2, IPCEF1, CTBS, KDM7A, HLA-C, IFNAR1, MPO, QPCT, F5, TREM1, THEMIS2, PLEK, MNDA, TLR10, SLC2A14, RNF130, RAB7A, TM6SF1, SCPEP1, SLC11A1, CLEC4E, SLCO3A1, TAP1, ELOVL5, TNFAIP2, RBP7, SIGLEC7, ST8SIA4, CYBA, TNFSF10, BMAL1, SDCBP, CAPZA1, ALOX5AP, SIPA1L1, NCOA1, LILRB2, S100A4, RASSF2, PELI1, C9orf72, PILRA, SLC31A2, GNG2, TBC1D14, EMP3, JAML, RUBCNL, LYST, LILRA5, PIAS1, CD14, CPEB4, B4GALT5, CREB5, CAB39, RNF144B, ZNF217, SIRPA, CSTA, TCIRG1, PLBD1, P2RY13, SIRPD, CKLF, RPGR, SLC49A4, FCGRT, SMCHD1, BASP1, TLN1, WLS, RNF166, PYGL, MEGF9, CC2D2A, NLRC4, ARHGAP30, PARP9, FCN1, HCLS1, LILRB3, ADGRE3, ATP6V0B, WDR26, IFNAR2, FPR1, RHOG, ITGB2, TLR5, WIPI1, LRRK2, ALOX5, CDA, MYD88, PAK2, CD46, FOLR3, BAZ1A, CYRIA, SRGN, PLP2, DSC2, ACOX1, UBE2D1, BST1, NCF2, HIPK3, GRN, OSBPL11, MPPE1, MTARC1, CLEC4D, PTPRJ, SPI1, RAP1A, IQGAP1, SLC2A3, PTPN6, PRKCD, CR1, CARD16, MX2, CYRIB, DYSF, SLC36A1, IPMK, RNF149, HCK, IL6R, DMXL2, VNN2, TUT7, BCL6, MAP4K4, LIN7A, USP4

Column: mmc4.xlsx-Sheet1-Unnamed_1
Genes (67): NOP58, TFAP4, FABP5, IMMT, PPID, CEBPA, BET1, MYLK, CD28, TP53BP1, DNAJA3, HMGCR, HOXA9, CLDN15, MCM7, PDE7A, TST, PPAN, NEDD4, WEE1, PSMG2, AFP, ODC1, BCAT1, TRIP13, MYB, HDAC2, GOT1, ICAM2, RHOJ, RUVBL1, ENC1, DUT, CDC45, RRM1, C1QBP, MSH2, TRMT2A, NOLC1, GSTM5, GABPB1, KLF9, MUC13, LIN28A, MCM3, NUCLEOLIN, SCHIP1, RUVBL2, SNRPA1, YBX3, IDE, MRPL15, PHGDH, IFRD2, NUCB2, MYBL2, SLC26A6, METAP2, UHRF1, ASNS, BCL7C, BID, RRS1, MCM3AP, PRMT1, PINX1, CTPS1

Column: mmc4.xlsx-Sheet1-Unnamed_2
Genes (79): MYADM, HCK, MMP9, SLC11A1, FPR1, CSF1R, CD300LF, EHD1, VTI1B, CAMK2D, DUSP1, MS4A6A, SIRPA, TLR2, S100A4, PILRB, AQP9, LILRB4, CLEC7A, CTSV, BTG2, FFAR2, ANXA4, CA4, CSF2RB, PHLDA1, H1-2, IL1B, GRK5, MITF, LYZ, IL18, ARG2, FGR, NDRG1, CXCL3, C3AR1, MERTK, LITAF, EGR1, MMP8, LSP1, CCR5, TPD52, TRPV2, ID2, MCL1, C5AR1, IL1R2, CPT1A, MRC1, ANXA1, EGR2, LPL, CTSS, PSAP, MSR1, CDH1, FCGR1A, PLEK, CLEC4A, VCAN, STX3, ZFP36L1, ZFP36, TGFBI, MPEG1, FPR2, KLF4, LCN2, PLSCR1, GCNT2, TF, FOS, CYBB, UPP1, DAB2, LIPA, SAMHD1

Column: mmc4.xlsx-Sheet1-Unnamed_3
Genes (181): CACYBP, CFAP298, SFXN1, CHCHD4, STRBP, UBQLN4, C21orf91, MTF2, ETFB, GCLC, DUT, NDUFAF4, HIKESHI, DDX19A, NUDT19, FARSB, MRPL39, DTYMK, LAMP3, RBM14, DGCR6, HMGN5, NDUFA9, TRIM37, MRPL51, MRPL44, BCAS2, HSDL2, MRPS16, MRPL18, ATP5F1B, COASY, CDC73, AGPAT5, ATAD3A, NAA10, AMER1, GPN3, RWDD4, NDUFAF5, EBNA1BP2, PSMG2, SLC68A1, DYNLRB1, AASDHPPT, TYMS, HMGB3, PSME3, CCT7, GEMIN2, NARS2, DLAT, RRP15, NUDT3, PABIR2, TRIM45, CALU, CDK2AP1, ENOPH1, IDH3A, KRTCAP2, SLC35A1, TEX30, CBX5, CENPP, EXOSC7, HTRA2, TTC4, TIMM17B, MTF1, THAP12, MRPL35, MTFP1, ILF2, METAP2, POLR3K, HDAC2, MRPL45, WDR36, EIF1AX, SELENOI, CLNS1A, PCBD2, TMEM69, DRG1, CCDC6, ACP6, TMEM186, ST13, NDUFC1, SEPHS1, PEBP1, CCT8, SMS, MRPL15, RAD1, PDCD2, EEF1E1, DTD1, KDELR2, KLHL27, ENY2, FIGNL1, TRMT2B, MZT2A, UTP18, E2F6, PTTG1, POLR2H, PPP1R3E, GTF2F2, GID4, TMX4, EXOSC8, RRP8, ANGPTL4, GALNT2, PTGR2, CKS2, C4orf46, DCUN1D5, AKR7A2, SLC16A1, MTX2, MRPL41, SLC25A37, SUCLG2, PA2G4, OSTC, SUCLG1, SERBP1, COPRS, PTPRS, TASP1, GEMIN6, PPAT, VKORC1, PXMP2, GTF2I, MRPL42, NIFK, LYAR, GSPT1, MRPL50, USP14, RRS1, ORC2, XPOT, CAD, RFC4, CETN2, PHKB, XRCC6, SDHAF4, FTSJ1, IMP3, CDC16, TXNRD1, UTP11, OCRL, NUDT5, NOP58, COQ9, SMYD2, ILKAP, DKC1, MYB, NDUFB2, SSBP3, TMED5, DPY30, CTPS1, ETFA, FAM3C, TIMM8A, SKIC8, RPS27L, SERF1A, RSBN1, PDE6D, SNRPA1

Column: mmc4.xlsx-Sheet1-Unnamed_4
Genes (337): RAF1, TCP11L2, TP53INP1, STAP1, ZFP36L1, CREBRF, IPCEF1, FDFT1, PHF20L1, CREB3, ANXA1, H2AC25, CD300LF, RTN4, MAPK7, LSP1, CDC14B, NPC2, PLCG2, FAM13B, ATP7A, C1orf162, HOMER1, PIK3AP1, MMP8, CCDC88B, PILRA, NEK9, TMEM170B, CDK9, TMEM219, EVI2A, MIER1, SLC12A6, CD300C, GPNMB, SLC11A1, SH3BGRL, TRIM34, SCAND1, MVD, CRISPLD2, NF1, RBFA, PLD4, CCNL2, TMEM140, KLHL41, SEC16A, TMEM71, PNPLA8, APOBEC1, CLEC7A, NISCH, USP7, GSAP, MKRN1, CD300A, SH3GLB1, ACTR2, ARPC2, ZNFX1, TBC1D14, SOAT1, LILRB3, MAPK13, TPST2, VAMP4, LITAF, YWHAZ, IFNAR1, AKNA, GRK6, SNRK, STARD9, CYLD, CFLAR, NUPR1, AP1G2, MALT1, MYH9, TMSB10, MAF1, FYCO1, PABPC1L, PPP4R1, TPM4, CDK11A, VPS54, GPR18, UBE2H, KIF3B, C1orf54, LCN2, CSNK1G1, XPO6, RRBP1, FAM89B, KMT2C, B4GALT1, TTC7A, IRF5, SLA, SLC31A2, WIPF1, HCFC1R1, GRN, MLXIP, ST3GAL5, PDE4B, KLF3, REL, FAABTP, CCDC9, SH3BP5, RFFL, ZBTB38, PIK3R6, TBC1D23, MAP3K9, SLC37A3, PSME1, TMEM106A, LARP4B, PTPRC, ATP13A2, CD244, TSEN34, CYP4F2, APOBR, AP1S2, ZBP1, CLEC4D, IFT122, CCR2, MCL1, RELCH, SLC71A1, NR3C1, CKAP4, TGM2, MPP7, CD99, HACD4, NCOA3, PITPNA, PTPN1, HLA-A, COL1A1, SMAP2, SZT2, RELB, FYB1, RAB8B, TLR2, ZSWIM8, CPEB2, DNAJB14, H3-3A, TMEM243, NADK, ZNF263, UBP1, RIPK1, CSF1R, CTDSP2, ADAP2, PHLPP1, SLC44A1, EPS8, C5AR1, IFNAR2, POLB, BTG1, IQGAP1, FPR1, GPR35, OTOA, MAP3K1, MYO9B, TIPE2, SENP6, SAMD8, STARD3, MYADM, VMP1, KIAA0232, KIAA0513, TMEM154, BMF, CORO1B, TOR1AIP1, PAG1, FAM76A, KLF13, SSH2, SMAD4, RNH1, NSD3, TP53INP2, IL6ST, GPR107, FTH1, PLCL2, ANXA7, IKZF1, SAT1, IL13RA1, ZNF513, YPEL3, C16orf54, RBM42, TM9SF2, FKBP15, EIF5A2, SYNJ1, CCM2, INPP5D, GNS, PTGER4, TREX1, HERC4, ZC3H11A, LILRB4, LYZ, TNRC6A, SLC30A7, GOLM1, LMO4, RASSF5, ADD3, HAAO, PNRC1, APH1B, ATOSA, TPD52, TMOD3, MARF1, STK10, BCL10, NFKBIZ, HERPUD2, CYBB, STX17, DGAT2, PRAM1, TM2D2, SAMSN1, C9orf72, MAP3K8, SQSTM1, H2AC17, PSME2, FPR2, UNC93B1, NAPSA, TMEM131L, VPS37C, MKNK1, THEMIS2, FILIP1L, CD80, KMT2E, CLN3, UBE2J2, NIPA2, PFKFB4, ARHGAP30, SYTL3, RIN2, GDI2, SIRPB1, SAMD9L, LEPROT, SLC15A3, SLC25A28, SLC38A6, AP2A2, CALCRL, AK8, MSN, MPEG1, EPSTI1, TTC14, BST1, KCNH3, GPR65, SNAPC3, CSK, RALGPS1, SIK3, LYN, FTL, LRPAP1, MPPE1, SPIRE1, ITGAL, C6orf120, PCMTD2, RNF141, TRPS1, CAMTA2, HAPSTR1, CLEC4E, SFXN5, CLTA, SF3B1, PICALM, GPCPD1, ZBTB20, LRRFIP1, SKIL, CDC42, PRKAB2, RELT, CCNL1, LTF, KPNA4, MED15, GCNT2, NCSTN, CTSB, MFSD6L, SNX10, SLAMF9, SAMTOR, OLFM4, PRR13, DDI2, TRIO, XDH, ITGB5, HCK, AMPD3, SRPRA, SLC12A9, STARD5

Column: mmc4.xlsx-Sheet1-Unnamed_5
Genes (134): KCNA3, SH2D3C, IGF2BP3, PAG1, TRAFD1, ICAM1, KIAA0930, RNASE6, UBP1, S100A10, LILRB3, SMAP2, FGD2, HLA-DOB, ZFYVE19, THBD, CD34, ROGDI, MS4A6A, ICAM4, MTFR2, PARP3, PAOX, UNC93B1, GPR171, ACOX3, SMIM5, SH2B3, BTLA, CISD1, NR4A1, FCER1G, TNNI2, CD53, TSLIG3C, EVPL, APOBEC3B, GALNT6, TMEM150B, TRIP6, KIF17, LY6E, CALHM6, RARA, STX3, KLHL6, IL6R, PGAM1, IFI16, IGFLR1, AIM2, SGSH, PLEKHO1, IL17RA, FN1, RASSF5, GNG2, GMFG, CD93, H1-5, CNN3, MAP3K6, PIK3IP1, NRM, SLC27A1, CTSH, HPGD, SUSD3, IL12RB1, MYEF2, CORO1C, PKIB, P2RX7, H2AC25, KLF4, TMEM71, SMOX, HLA-DMB, GNG10, TLR6, MIIP, MILR1, CLEC10A, ZFP36, LSP1, RGS10, BLOC1S2, LPAR6, TNFRSF14, LY86, ARL5C, ARHGAP17, HLA-DMA, SLC31A2, IFI30, TRAF3IP3, OAZ1, SLC2A6, JUP, CTSS, ADCY7, S100A4, ZNF385A, ITPRIPL1, FCGRT, TRIM14, FLNB, MLKL, PREX1, TEP1, LGALS3, KCNE3, SLC12A9, CD79B, CRISPLD2, IFFO1, S1PR4, IL10RA, FOS, MEF2C, NDST1, KHK, ENDOD1, CD68, PISD, TMEM229B, MAP4K4, CBX7, NIBAN2, ITGB7, PCSK4, PDCD10, PADI2, CCR2
